Gene lists read by software from the paper's tables and supplementary files (Rummagene). Names were converted to human gene symbols, whatever the organism studied; row order is not kept.

Genes (2400): AADAC, AADACL2, ABCA10, ABCA12, ABCA13, ABCA3, ABCA9, ABCB1, ABCB11, ABCB5, ABCC8, ABCD2, ABCG2, ABHD12B, ACACB, ACADL, ACBD7, ACE2, ACKR1, ACKR3, ACKR4, ACMSD, ACOXL, ACSM2A, ACTBL2, ACTC1, ACTG2, ACTRT1, ACVR1C, ADAM12, ADAM21, ADAM23, ADAM28, ADAM29, ADAM30, ADAM32, ADAMDEC1, ADAMTS12, ADAMTS16, ADAMTS18, ADAMTS4, ADAMTS5, ADAMTS6, ADAMTS9, ADAMTSL1, ADAMTSL3, ADCYAP1, ADCYAP1R1, ADGB, ADGRB3, ADGRE1, ADGRE3, ADGRF1, ADGRG1, ADGRG2, ADGRG3, ADGRG4, ADGRG7, ADGRL3, ADGRV1, ADH4, ADH6, ADH7, ADIPOQ, ADM, ADRA1A, ADTRP, AFF3, AFP, AGBL1, AGBL2, AGBL4, AGER, AGMO, AGR2, AGR3, AGTR1, AGTR2, AHNAK2, AIM2, AK5, AK7, AK8, AK9, AKAP5, AKAP6, AKR1B10, AKR1C2, ALAS2, ALDH1A3, ALDH1L2, ALKAL1, ALKAL2, ALOX15, ALOX15B, ALPK2, ALPL, ALPP, AMBN, AMPD1, AMTN, ANGPT1, ANGPT2, ANGPTL1, ANGPTL4, ANGPTL5, ANK2, ANKFN1, ANKRA2, ANKRD1, ANKRD18A, ANKRD22, ANKRD29, ANKRD30A, ANKRD31, ANKRD45, ANKRD62, ANLN, ANO2, ANO4, ANO5, ANOS1, ANXA10, ANXA3, AOX1, APLN, APOBEC3G, APOBEC4, APOC1, APOF, APOH, APOL4, AQP4, AQP5, AQP9, ARG1, ARGFX, ARHGAP11A, ARHGAP11B, ARHGAP28, ARHGEF26, ARHGEF38, ARID5A, ARL14, ARL9, ARMC2, ARMC3, ARMH1, ARSL, ART4, ASB4, ASB5, ASCL3, ASCL4, ASPA, ASPM, ASPN, ASRGL1, ATAD5, ATF3, ATP10A, ATP10B, ATP12A, ATP13A4, ATP1A2, ATP1B3, ATP6V0A4, ATP6V0D2, ATRNL1, AVPR1A, AWAT2, AXDND1, AZGP1, B3GALT1, B3GALT2, B3GALT5, B3GAT3, BAAT, BANK1, BBOX1, BBS10, BCAS1, BCAT1, BCHE, BCL2A1, BCL2L11, BCL2L15, BCO2, BDKRB1, BDNF, BEND6, BLID, BLK, BMAL1, BMP2, BMP3, BMP5, BMPR1B, BMX, BNC1, BNIPL, BPI, BPIFA1, BPIFB1, BRCA2, BRDT, BRINP1, BRINP3, BRIP1, BRK1, BRS3, BTBD16, BTBD8, BTG4, BTLA, BTNL3, BTNL9, BUB1, BYSL, C10orf120, C10orf67, C11orf16, C11orf65, C11orf96, C12orf42, C12orf75, C18orf54, C19orf18, C1QA, C1QTNF7, C1QTNF9, C1orf116, C1orf141, C1orf87, C20orf203, C20orf96, C22orf15, C2orf15, C2orf66, C3orf52, C4BPA, C4BPB, C5, C5orf34, C5orf52, C6, C6orf118, C6orf52, C7orf57, C8B, C8orf34, C9orf152, C9orf153, CA1, CA2, CA3, CA4, CA8, CABCOCO1, CACNA2D2, CACNA2D3, CACNG2, CADM2, CADM3, CALB1, CALB2, CALCR, CAP2, CAPN13, CAPN9, CAPS, CAPS2, CAPSL, CARD16, CASP12, CASP14, CASP5, CASQ2, CATSPERB, CATSPERT, CBLL2, CBLN4, CC2D2A, CC2D2B, CCBE1, CCDC102B, CCDC138, CCDC141, CCDC146, CCDC148, CCDC15, CCDC158, CCDC17, CCDC170, CCDC175, CCDC181, CCDC190, CCDC191, CCDC30, CCDC39, CCDC40, CCDC54, CCDC60, CCDC68, CCDC71L, CCDC80, CCDC81, CCIN, CCL11, CCL13, CCL19, CCL2, CCL20, CCL22, CCL23, CCL24, CCL4, CCL5, CCL7, CCL8, CCN1, CCN4, CCNA1, CCNB2, CCNE2, CCR1, CCR2, CCR4, CCR8, CCRL2, CD101, CD163L1, CD180, CD1A, CD1B, CD1C, CD200R1, CD207, CD209, CD226, CD24, CD244, CD248, CD27, CD274, CD28, CD300E, CD36, CD3G, CD40LG, CD5L, CD69, CD79A, CD80, CD83, CD84, CD8B, CD96, CDC14C, CDC20B, CDC7, CDCA7, CDH10, CDH17, CDH19, CDH2, CDH26, CDHR3, CDHR4, CDK1, CDKL2, CDKL4, CDON, CEACAM1, CEACAM5, CEACAM8, CECR2, CEMIP, CENPE, CENPF, CENPH, CENPI, CENPK, CENPU, CENPW, CEP126, CEP128, CEP15, CEP162, CEP19, CEP55, CEP57L1, CES4A, CETN2, CFAP100, CFAP107, CFAP119, CFAP126, CFAP144, CFAP157, CFAP161, CFAP184, CFAP206, CFAP20DC, CFAP210, CFAP221, CFAP251, CFAP263, CFAP276, CFAP299, CFAP300, CFAP418, CFAP43, CFAP44, CFAP45, CFAP46, CFAP47, CFAP52, CFAP53, CFAP54, CFAP58, CFAP61, CFAP65, CFAP69, CFAP70, CFAP73, CFAP74, CFAP77, CFAP91, CFAP95, CFB, CFHR1, CFHR3, CFHR4, CFTR, CGNL1, CH25H, CHI3L1, CHI3L2, CHIA, CHIT1, CHL1, CHP2, CHRM3, CHRNA5, CHRNA6, CHST6, CHST9, CIART, CIBAR2, CILP, CIMAP1B, CIMAP3, CIMIP1, CIMIP6, CIT, CKAP2, CKAP2L, CKS2, CLC, CLCA2, CLCA4, CLDN14, CLDN16, CLDN18, CLDN4, CLDN6, CLDN8, CLEC12A, CLEC12B, CLEC1B, CLEC4D, CLEC4E, CLEC4M, CLEC5A, CLEC6A, CLGN, CLHC1, CLIC2, CLIC5, CLIC6, CLNK, CLSPN, CLSTN2, CLTRN, CLXN, CMA1, CNGA4, CNKSR3, CNN1, CNPY1, CNR1, CNTN1, CNTN3, CNTN5, CNTN6, COL10A1, COL11A1, COL14A1, COL15A1, COL17A1, COL1A1, COL24A1, COL28A1, COL3A1, COL6A5, COL6A6, COL8A1, COLEC10, COMP, CORIN, CP, CPA2, CPA4, CPA6, CPB1, CPB2, CPLX4, CPSF4L, CPXM1, CPXM2, CR1, CR1L, CR2, CRABP2, CRIPTO3, CRISP2, CRISP3, CRISPLD1, CRLF2, CRTAC1, CRTAM, CRY1, CRYGB, CSF3, CSF3R, CSMD3, CSN1S1, CSRNP1, CSRNP3, CST1, CST2, CT83, CTH, CTLA4, CTSE, CTSG, CTSK, CTXN3, CUZD1, CWH43, CX3CR1, CXCL10, CXCL11, CXCL13, CXCL14, CXCL2, CXCL3, CXCL5, CXCL6, CXCL8, CXCL9, CXCR1, CXCR2, CXCR5, CXCR6, CXorf58, CYBA, CYP19A1, CYP1A1, CYP1B1, CYP24A1, CYP27C1, CYP2B6, CYP2C18, CYP2C19, CYP2F1, CYP2J2, CYP3A5, CYP3A7, CYP4A11, CYP4B1, CYP4F11, CYP4F3, CYP4X1, CYP4Z1, CYP7A1, CYSLTR1, CYSLTR2, DAPP1, DAW1, DBF4, DCC, DCDC1, DCHS2, DCLK1, DCSTAMP, DDIT4, DDX3Y, DDX4, DDX53, DEFB1, DEFB116, DEFB119, DEFB4A, DEPDC1, DEPP1, DERL3, DES, DEUP1, DGKB, DGKD, DHRS9, DIAPH3, DIO1, DIO2, DISP1, DKK1, DKK2, DKK3, DLG2, DLGAP5, DMBT1, DNAAF11, DNAAF3, DNAAF4, DNAAF6, DNAH10, DNAH12, DNAH14, DNAH2, DNAH3, DNAH5, DNAH6, DNAH7, DNAH8, DNAH9, DNAI1, DNAI2, DNAI3, DNAI4, DNAI7, DNAJA2, DNAJA4, DNAJB1, DNAJB13, DNAJC28, DNAJC5B, DNAL1, DNALI1, DNASE1L3, DNASE2B, DNER, DOK5, DPCD, DPP10, DPP4, DPPA3, DPT, DPY19L2, DPYS, DRC1, DRC10, DRC11, DRC2, DRC3, DRC5, DRC7, DRC8, DRC9, DSC3, DSG1, DSG3, DSP, DTHD1, DTL, DTWD1, DUOX1, DUSP14, DUSP19, DUSP5, DYDC1, DYNC2H1, DYNLRB2, DYNLT2B, DYNLT5, DZANK1, DZIP3, EBF1, EBF2, EBF3, ECRG4, EDDM3B, EDN1, EFCAB12, EFCAB3, EFCAB5, EFCAB6, EFCAB7, EFHB, EFHC1, EFHC2, EGF, EGFL6, EGR2, EGR3, EHD1, EHF, EID3, EIF1AY, EIF4E, ELAPOR1, ELAPOR2, ELF3, ELF5, ELMOD1, ELOVL2, ELOVL6, ENAM, ENKUR, ENO4, ENPEP, ENPP1, ENPP5, ENTHD1, ENTREP1, EPCIP, EPGN, EPHA3, EPHA7, EPPIN, EPSTI1, EPYC, ERAP2, ERBB4, ERCC6L, EREG, ERICH3, ERMN, ERN2, ERP27, ERVW-1, ESCO2, ESM1, ESR2, ESRRG, ESYT3, ETV1, ETV5, EVA1A, EXO1, EYA1, EYA2, EYA4, F11, F2RL2, F2RL3, F5, F8, FABP3, FABP4, FABP6, FABP7, FAM107A, FAM111B, FAM13C, FAM161A, FAM169A, FAM177B, FAM180A, FAM184A, FAM186A, FAM216B, FAM227A, FAM228A, FAM229B, FAM3B, FAM3D, FAM47A, FAM47E, FAM81A, FAM81B, FANCB, FANK1, FAP, FASN, FAT2, FAT3, FBN2, FBP1, FBP2, FBXL13, FBXO15, FBXO16, FBXO32, FBXW10B, FCAR, FCER1A, FCGBP, FCMR, FCN3, FCRL1, FCRL2, FCRL3, FCRL4, FCRL5, FCRLA, FDCSP, FER1L6, FERMT1, FFAR2, FFAR4, FGA, FGB, FGF10, FGF13, FGF14, FGF7, FGF9, FGFBP1, FGFBP2, FGFR2, FGG, FHAD1, FHDC1, FHOD3, FIBIN, FKBP6, FLACC1, FLG2, FLNC, FLRT3, FLT1, FLVCR2, FMO1, FMO3, FMO5, FNDC1, FNDC7, FOLR1, FOS, FOXJ1, FOXP2, FPR1, FPR2, FRAS1, FREM1, FREM2, FREM3, FRMPD2, FRZB, FSCB, FSD1L, FSIP1, FSIP2, FST, FSTL3, FTMT, FUT2, FYB1, FYB2, FZD3, FZD5, G0S2, G6PC2, GABBR2, GABRA2, GABRA3, GABRA4, GABRP, GADD45B, GADL1, GALNT15, GALNT5, GAP43, GAPT, GAS2L3, GBP3, GBP4, GBP5, GBP6, GCH1, GCLM, GCNT4, GDA, GDF15, GDPD1, GDPD4, GFPT2, GFRA1, GFRA3, GGTLC1, GH2, GHR, GJA1, GJA5, GJB7, GK2, GKN2, GLB1L2, GLB1L3, GLDN, GLIPR1L2, GLP2R, GLRB, GLT1D1, GLYAT, GLYATL2, GNRHR, GPA33, GPAM, GPC5, GPC6, GPD1, GPM6A, GPR141, GPR146, GPR15, GPR156, GPR162, GPR171, GPR174, GPR34, GPR4, GPR65, GPR84, GPR85, GPR87, GPRC6A, GPX2, GPX8, GRAMD1C, GRAMD2A, GRB14, GREB1, GREM1, GRHL1, GRHL2, GRIA1, GRIA2, GRIA3, GRIA4, GRIK2, GRIN2A, GRM7, GRP, GSDMC, GSTA1, GSTA2, GSTA3, GSTM1, GSTM3, GSTM5, GSTT1, GTSF1, GUCY1A2, GUCY2C, GUCY2F, GYG2, GYPE, GZMA, GZMK, H1-5, H1-6, H2AC12, H2AC17, H2AC4, H2AC8, H2BC14, H2BC26, H3C6, H4C13, H4C4, HABP2, HAL, HAO1, HAPLN1, HAS2, HAVCR1, HBB, HBD, HBEGF, HCAR1, HDC, HDX, HECW2, HEMGN, HEPACAM2, HEPH, HEY2, HFM1, HHIP, HHLA2, HILPDA, HIVEP2, HIVEP3, HKDC1, HLA-DOB, HLA-DQA1, HLA-DQB1, HLF, HMGB3, HMGCLL1, HMGCS2, HMMR, HMOX1, HNF1B, HNF4G, HOATZ, HOMER1, HOPX, HORMAD1, HORMAD2, HOXA2, HOXA5, HP, HPGD, HPR, HPSE2, HRH1, HRH4, HS6ST2, HSD17B13, HSD17B2, HSD17B6, HSD3B1, HSD3B2, HSPA1A, HSPA4L, HSPA6, HTR1F, HTR2A, HTR2B, HTR2C, HTR3C, HYDIN, HYLS1, ICAM1, ICAM3, ICAM4, ICOS, ID1, ID3, IDO1, IDO2, IER3, IFI44L, IFIT1, IFIT2, IFIT3, IFNA2, IFNA5, IFNA6, IFNG, IFNK, IFT172, IFT22, IFT38, IFT56, IFT74, IFT81, IFTAP, IGF1, IGF2BP3, IGK, IGLON5, IGSF9B, IHO1, IL10, IL12RB2, IL13RA2, IL17RB, IL18R1, IL18RAP, IL1A, IL1B, IL1R2, IL1RN, IL20RA, IL22RA2, IL24, IL2RA, IL33, IL33R, IL36R, IL37, IL3RA, IL5RA, IL6, INHBA, INSL6, INSYN2A, IQCH, IQCK, IQUB, IRAK2, IRF1, IRF6, ISM1, ITFG1, ITGA2, ITGA7, ITGB4, ITGB6, ITGBL1, ITIH2, ITK, ITLN1, ITLN2, ITPKC, ITPRID1, IZUMO1, JAKMIP2, JCHAIN, KATNAL2, KBTBD12, KBTBD3, KCNAB1, KCND2, KCNE2, KCNE4, KCNH5, KCNJ1, KCNJ16, KCNK17, KCNK2, KCNMA1, KCNMB2, KCNMB4, KCNQ3, KCNQ5, KCTD16, KDM5D, KDM6B, KERA, KHDRBS2, KIAA0040, KIAA0319, KIAA0825, KIAA2012, KIF11, KIF14, KIF15, KIF18A, KIF20B, KIF21A, KIF24, KIF26B, KIF4A, KIF5C, KIF6, KIF9, KL, KLB, KLHDC10, KLHL13, KLHL32, KLHL4, KLK11, KLKB1, KLRB1, KLRC1, KLRC3, KLRC4, KLRC4-KLRK1, KLRD1, KLRF1, KLRG1, KNL1, KRT13, KRT14, KRT15, KRT17, KRT19, KRT222, KRT23, KRT28, KRT4, KRT5, KRT6A, KRT6B, KRTAP13-3, KRTAP15-1, LAMA3, LAMB3, LAMC2, LAMP3, LAMP5, LAX1, LCA5, LCE1B, LCE2C, LCN1, LCN2, LCN8, LDLRAD1, LEKR1, LEMD1, LEP, LGALS16, LGALS2, LGI1, LGI2, LGI3, LGR5, LGSN, LHCGR, LIAT1, LIF, LILRA2, LILRA5, LIN28A, LIN7A, LIPC, LIPG, LIPH, LIPN, LLPH, LMNTD1, LMOD1, LMOD3, LONRF3, LPAR3, LPL, LRCH2, LRGUK, LRP2, LRRC17, LRRC18, LRRC2, LRRC23, LRRC31, LRRC32, LRRC34, LRRC36, LRRC4, LRRC43, LRRC46, LRRC49, LRRC55, LRRC63, LRRC71, LRRC74B, LRRD1, LRRFIP1, LRRIQ1, LRRK2, LRRN1, LRRN3, LRRN4, LRRTM4, LRTM3, LRTOMT, LSMEM1, LTF, LUZP2, LVRN, LXN, LY86, LY9, LY96, LYPLAL1, LYRM9, LYVE1, MAB21L1, MACROD2, MAEL, MAFF, MAGEA11, MAGEB2, MAGEC2, MAJIN, MAK, MAP2, MAP2K3, MAP2K6, MAP3K19, MARCHF1, MARCHF10, MARCHF11, MARCHF3, MARCO, MAS1L, MATN3, MB21D2, MC4R, MCEMP1, MCMDC2, MCOLN2, MDH1B, MEDAG, MELK, MEOX1, MEOX2, METTL1, METTL24, MFAP5, MFSD2A, MFSD2B, MGAM, MGARP, MGAT4C, MIA2, MICAL2, MKI67, MLF1, MLIP, MMP1, MMP10, MMP12, MMP13, MMP16, MMP19, MMP26, MMP3, MMP7, MMP9, MMRN1, MND1, MNDA, MNS1, MOGAT1, MOK, MORN2, MORN5, MOS, MOXD1, MPPED2, MRGPRF, MS4A1, MS4A15, MS4A2, MS4A3, MS4A6E, MS4A8, MSC, MSLN, MSMB, MSMO1, MSR1, MSTN, MT1A, MT1E, MT1F, MT1G, MT1H, MT1M, MT1X, MT2A, MTBP, MTFR2, MTHFD2L, MTLN, MTNR1A, MUC13, MUC15, MUC16, MUC20, MUC21, MUC5B, MUCL3, MUSK, MXRA5, MYB, MYBL1, MYC, MYCBPAP, MYH11, MYH2, MYL1, MYO3A, MYOC, MYOCD, MYOM1, MYOT, MYRF, MYRFL, MZB1, N4BP2L1, NAALAD2, NABP1, NALCN, NANOGNB, NANOGP8, NAP1L2, NAP1L3, NAPEPLD, NAPSA, NAT1, NAT2, NAV3, NBEA, NCAM1, NCAM2, NCKAP5, NCR3LG1, NDUFA2, NEBL, NECAB1, NEK10, NEK11, NEK2, NEK5, NELL1, NELL2, NEMF, NEMP2, NETO1, NETO2, NFATC2, NFKB2, NFYB, NHLH2, NIPAL1, NKAIN3, NKX2-1, NLGN1, NLGN4Y, NLRC4, NLRP11, NLRP14, NLRP2, NLRP3, NME5, NME8, NME9, NMRK1, NMU, NMUR2, NOCT, NOL7, NOP16, NOSTRIN, NOVA1, NOX4, NPAS2, NPHP1, NPHS2, NPNT, NPR1, NPR3, NPY1R, NPY4R, NR1D2, NR1H4, NR4A1, NR4A2, NR4A3, NRCAM, NRG1, NRG4, NRK, NRXN3, NSUN7, NTM, NTNG1, NTRK2, NTRK3, NTS, NUAK1, NUF2, NUGGC, NUP210L, NUP62CL, NWD1, NXF3, NXPE2, NXPE4, ODAD1, ODAD2, ODAD3, ODAD4, OGN, OLAH, OLFM3, OLFM4, OLR1, OMD, OR10D3, OR10J5, OR10K2, OR10T2, OR12D3, OR13C4, OR13C5, OR13C9, OR13G1, OR14I1, OR1D2, OR1D5, OR1J4, OR1N2, OR1Q1, OR2A12, OR2A25, OR2AK2, OR2B2, OR2D2, OR2D3, OR2F2, OR2K2, OR2L2, OR2L8, OR2T10, OR2T27, OR2T4, OR2T6, OR2T8, OR4B1, OR4C11, OR4C13, OR4C15, OR4C16, OR4C6, OR4D2, OR4D9, OR4K1, OR4K15, OR4L1, OR4Q3, OR4S2, OR4X2, OR51A4, OR51A7, OR51B4, OR51B6, OR51E2, OR51L1, OR51T1, OR52A1, OR52E4, OR52E6, OR52E8, OR52I1, OR52J3, OR52N1, OR52N4, OR52N5, OR56A5, OR56B4, OR5AK2, OR5AN1, OR5AP2, OR5B2, OR5B21, OR5D14, OR5H2, OR5K3, OR5L1, OR5M3, OR5P2, OR5P3, OR5T2, OR6A2, OR6B2, OR6C3, OR6C6, OR6C65, OR6K3, OR6N1, OR6N2, OR7A17, OR7G2, OR8D4, OR8G1, OR8I2, OR8K1, OR9A2, OR9A4, OR9H1, ORM1, OSBPL6, OSCP1, OSM, OSR2, OSTN, OTC, OTULINL, OVCH1, OVCH2, P2RX5, P2RY10, P2RY12, P2RY13, P2RY14, P3H2, P4HA3, PACRG, PADI4, PAGE2B, PAGE3, PAPPA2, PAQR5, PARP15, PARPBP, PAX9, PBK, PCDH15, PCDH18, PCDH20, PCDH7, PCDH9, PCDHB1, PCDHB16, PCDHB4, PCDHB5, PCDHB6, PCDHB8, PCK1, PCLAF, PCMTD1, PCOLCE2, PCP4, PCSK1, PCSK2, PCYT1B, PDCD1LG2, PDE1A, PDE1C, PDE8B, PDGFD, PDGFRL, PDK1, PDZD2, PDZD9, PDZK1IP1, PDZRN4, PEBP4, PEG10, PER2, PERP, PFKFB1, PFKFB2, PFN2, PGC, PGM5, PHACTR1, PHC3, PHEX, PI15, PI16, PI3, PIERCE1, PIEZO2, PIGA, PIGR, PIH1D2, PIK3C2G, PIM1, PIM2, PIP, PIP5K1B, PITPNC1, PIWIL2, PKHD1, PKHD1L1, PKP2, PLA1A, PLA2G10, PLA2G1B, PLA2G2A, PLA2G4F, PLAAT2, PLAC8, PLAU, PLAUR, PLCB4, PLCH1, PLCXD3, PLD5, PLEK, PLEKHG7, PLEKHH2, PLEKHS1, PLG, PLIN1, PLIN4, PLLP, PLN, PLPP2, PLPPR1, PLPPR4, PLXNA4, PMAIP1, PNLIPRP3, PNO1, PNP, POF1B, POLR1H, POM121L2, PON1, PON3, POP1, POSTN, POU1F1, PPARG, PPBP, PPDPFL, PPEF1, PPFIA2, PPIL6, PPM1E, PPOX, PPP1R1C, PPP1R36, PPP1R3A, PPP1R3C, PPP4R3C, PPP4R4, PPRC1, PRAMEF2, PRDM1, PRF1, PRG4, PRKAA2, PRKG2, PRL, PRLR, PRMT8, PRODH, PROK2, PROM1, PROM2, PROX1, PRR15L, PRR23C, PRR32, PRSS12, PRSS58, PRSS8, PRTG, PRUNE2, PSAT1, PSENEN, PSG1, PSG6, PSPH, PTCH1, PTCHD1, PTCHD3, PTCHD4, PTGDR, PTGS2, PTHLH, PTPN20, PTPN22, PTPRO, PTPRT, PTPRZ1, PTTG2, PTX3, PVALB, PVR, PWWP3B, PYHIN1, PZP, QRFPR, RAB25, RAB27B, RAB30, RAB36, RAB3C, RAB42, RAD51AP1, RAD54B, RAD9B, RAET1E, RALGPS2, RANBP17, RANBP3L, RAPGEF5, RARRES1, RASEF, RASGRP1, RASSF6, RASSF9, RBM11, RBM24, RBM44, RBM46, RBP4, RBP7, RD3, REG1A, RELB, REP15, RFPL1, RFPL2, RFPL4A, RFPL4B, RFTN2, RFX2, RFX3, RGN, RGS1, RGS13, RGS16, RGS18, RGS21, RGS22, RGS4, RGS7BP, RGS9, RGSL1, RHBDL2, RHEX, RHOBTB2, RHOH, RHPN2, RIBC1, RIBC2, RIMS1, RIMS2, RIT2, RLN2, RMDN2, RNASE10, RNASE2, RND1, RNF128, RNF133, RNF182, RNF185, ROBO2, ROPN1L, ROS1, RP1, RPGRIP1L, RPL27A, RPL39L, RPL41, RPP40, RPS28, RPS4Y1, RPS4Y2, RPS6KA6, RPTN, RRAD, RRH, RRM2, RRP12, RRS1, RSAD2, RSPH1, RSPH14, RSPH4A, RSPO2, RSPO3, RTKN2, RTL3, RUBCNL, RUNDC3B, RXFP1, RXRG, RYR2, RYR3, S100A12, S100A2, S100A3, S100A7, S100A7A, S100A8, S100A9, S100Z, S1PR1, SAA1, SAA2, SAA4, SACK1A, SACK1B, SACK1D, SACK1G, SAMD13, SAMD15, SAMD3, SAMD4A, SAMD9L, SAMSN1, SATL1, SAXO2, SCARA5, SCD, SCEL, SCGB1A1, SCGB3A1, SCGB3A2, SCGN, SCN1A, SCN2A, SCN3A, SCN9A, SCNN1B, SCNN1G, SCRG1, SCTR, SCUBE1, SCUBE2, SDR16C5, SDS, SEC14L3, SEC14L4, SELE, SELL, SEMA3D, SEMA3E, SEMA6A, SEMA6D, SEMG1, SEMG2, SERHL2, SERPINA3, SERPINB11, SERPINB13, SERPINB2, SERPINB3, SERPIND1, SERPINE1, SERPINE2, SERPINI1, SERPINI2, SERTAD1, SERTAD4, SFN, SFRP1, SFRP2, SFRP4, SFTA2, SFTPC, SFTPD, SGCG, SGMS2, SGO1, SGPP2, SH2D1A, SH2D1B, SHC3, SHC4, SHISA3, SHISAL2B, SHOC1, SIDT1, SIRPB1, SIX1, SKAP1, SLAMF1, SLAMF6, SLAMF7, SLC10A2, SLC10A5, SLC14A1, SLC16A1, SLC16A10, SLC16A12, SLC16A6, SLC18A2, SLC19A3, SLC1A1, SLC22A10, SLC22A16, SLC22A24, SLC22A3, SLC22A4, SLC23A1, SLC25A21, SLC25A25, SLC25A31, SLC26A3, SLC26A4, SLC26A8, SLC26A9, SLC27A2, SLC28A3, SLC2A12, SLC2A2, SLC30A8, SLC35G5, SLC38A11, SLC38A4, SLC39A14, SLC39A8, SLC44A5, SLC47A1, SLC4A1, SLC4A11, SLC4A4, SLC4A5, SLC4A8, SLC5A1, SLC5A4, SLC5A5, SLC5A7, SLC5A8, SLC6A14, SLC6A4, SLC7A11, SLC7A5, SLC9A3, SLC9B1, SLC9B2, SLC9C1, SLC9C2, SLCO1A2, SLCO1C1, SLCO4A1, SLCO4C1, SLFN13, SLFN14, SLITRK2, SLITRK3, SLITRK6, SLN, SLPI, SMAD6, SMCO3, SMIM21, SMOC2, SMPDL3B, SMPX, SMYD1, SNAI1, SNRPF, SNTN, SNX10, SNX25, SNX31, SOCS3, SORBS2, SORD, SOSTDC1, SOX2, SP140, SPAG1, SPAG16, SPAG17, SPAG4, SPAG6, SPAG8, SPAM1, SPANXN2, SPANXN5, SPATA1, SPATA17, SPATA18, SPATA4, SPATA45, SPATA6L, SPATA9, SPATS1, SPC25, SPDYE3, SPEF2, SPHK1, SPHKAP, SPIN2A, SPINK1, SPINK5, SPINK6, SPINK9, SPINT3, SPINT4, SPMIP6, SPN, SPOCK1, SPOCK2, SPOCK3, SPP1, SPRR1B, SPRR2A, SPRR2B, SPRY4, SPSB1, SPX, SRD5A2, SRGAP3, SRXN1, SSH1, SSMEM1, ST18, ST6GALNAC1, ST6GALNAC2, ST6GALNAC3, ST8SIA6, STAB2, STAC, STAP1, STAT4, STC1, STC2, STEAP1, STEAP1B, STK31, STK32A, STK33, STOML3, STOX1, STPG4, STRIP2, STX11, STX19, STXBP6, SUCNR1, SULF1, SULT1B1, SULT1C2, SULT1C3, SULT1C4, SULT1E1, SUSD2, SUSD4, SV2B, SVEP1, SYCP2, SYCP2L, SYDE2, SYNPO2, SYNPR, SYT14, SYT4, SYTL5, TAAR2, TAAR6, TACR1, TACR3, TAF4B, TAFA1, TAGAP, TARP, TAS2R10, TAS2R4, TAS2R40, TAS2R45, TAS2R46, TAS2R50, TAS2R9, TBX15, TBX18, TBX5, TCN1, TCTN2, TDO2, TDRD1, TDRD5, TDRD6, TDRD9, TECTB, TEDDM1, TEKT1, TEKT2, TEKT3, TENM2, TENT5C, TESPA1, TET1, TEX11, TEX12, TEX15, TEX47, TEX9, TF, TFAP2A, TFAP2C, TFAP2D, TFCP2L1, TFEC, TFPI2, THAP2, THBS2, THBS4, THEMIS, THNSL1, THNSL2, THRSP, THY1, TIFA, TIMD4, TIMM8A, TIMP4, TLL1, TLR10, TLR7, TLR8, TM4SF19, TM4SF4, TMC5, TMC7, TMED6, TMEM100, TMEM139, TMEM156, TMEM163, TMEM17, TMEM212, TMEM217, TMEM229A, TMEM229B, TMEM231, TMEM232, TMEM244, TMEM258, TMEM45A, TMEM45B, TMEM67, TMEM71, TMEM88, TMPRSS2, TMPRSS3, TMPRSS4, TNFAIP6, TNFRSF11B, TNFRSF12A, TNFRSF17, TNFRSF9, TNFSF14, TNFSF18, TNIP3, TNN, TNNC1, TNR, TNS4, TOM1L1, TOP2A, TOX3, TP53AIP1, TP63, TPH1, TPMT, TPO, TPPP3, TPRX1, TPTE2, TPX2, TRAPPC13, TRAT1, TREM1, TRERF1, TRIB1, TRIM22, TRIM29, TRIM31, TRIM36, TRIM51, TRMT9B, TRPC4, TRPC6, TRPV4, TSGA10, TSHR, TSHZ2, TSNAXIP1, TSPAN1, TSPAN8, TTC12, TTC21A, TTC23L, TTC29, TTC6, TTK, TTLL6, TTLL9, TTN, TTR, TUBA3E, TUBAL3, TUBB1, TUBB4B, TXK, TXLNB, TYR, TYRP1, UBASH3B, UBD, UBTFL1, UBXN10, UGT2B4, UGT2B7, ULBP1, ULBP2, ULK4, UNC13C, UNC79, UPK1B, URB2, USP29, USP44, USP9Y, UTS2, UTS2B, UTY, VAT1L, VCAM1, VEGFD, VEPH1, VIPR1, VIPR2, VIT, VN1R1, VN1R3, VNN1, VNN2, VSIG1, VSIG4, VSNL1, VTCN1, VWA3A, VWA3B, VWC2L, VWDE, WDR17, WDR38, WDR49, WDR54, WDR72, WDR93, WEE1, WFDC2, WFDC6, WIF1, WNK3, WNT2, WT1, XAGE2, XCL1, XG, XKR9, XKRX, XPNPEP2, XRCC2, YOD1, ZBBX, ZBED8, ZC2HC1B, ZC3H12A, ZCCHC12, ZFHX4, ZFP14, ZFP2, ZFP42, ZFP57, ZFY, ZIC1, ZIM3, ZMYND10, ZMYND12, ZNF114, ZNF138, ZNF165, ZNF208, ZNF214, ZNF215, ZNF232, ZNF253, ZNF257, ZNF273, ZNF285, ZNF287, ZNF331, ZNF334, ZNF345, ZNF382, ZNF385B, ZNF385D, ZNF396, ZNF404, ZNF415, ZNF429, ZNF43, ZNF443, ZNF474, ZNF479, ZNF492, ZNF501, ZNF519, ZNF521, ZNF546, ZNF552, ZNF572, ZNF594, ZNF615, ZNF665, ZNF675, ZNF676, ZNF677, ZNF681, ZNF682, ZNF699, ZNF709, ZNF726, ZNF737, ZNF749, ZNF750, ZNF75D, ZNF772, ZNF80, ZNF844, ZNF846, ZNF860, ZPBP, ZPBP2, ZSCAN4, ZSCAN5B
Column: Table_2.XLSX-human_PAH1-Table_S2-4_Top_3000_variable_genes_in_the_human_PAH_cohort_1_GSE24988
Caption: data for 40 genes commonly dysregulated in the five PAH transcriptome datasets (Supplementary Table **S2**)  Click here for additional data file

Genes (40): ADGRE1, AGR2, AKR1B10, ANGPT2, ATP1A2, BANK1, CCDC80, CH25H, COL1A1, CR2, CXCL14, DEPP1, DNAI1, EDN1, EGR2, ESM1, FIBIN, GPM6A, GZMA, HMOX1, IFIT2, IFIT3, IGF1, KLRD1, LIAT1, LRRN3, MKI67, MLF1, MT1H, NRCAM, OLR1, P2RY10, RBP4, SFRP2, SLC16A6, SMAD6, SOX2, TBX5, TMEM212, ZMYND10
Column: Table_2.XLSX-common-Table_S2-6_The_40_genes_represented_in_the_top_3000_variable_genes_in_all_five_datasets
Caption: data for 40 genes commonly dysregulated in the five PAH transcriptome datasets (Supplementary Table **S2**)  Click here for additional data file

Genes (227): ACAT2, ACE, ACKR3, ACKR5, ACOT2, ACTC1, ACTG2, ACVR2B, ADA, ADAMTS1, ADORA2B, AEBP1, AFG3L2, AGR2, AIF1L, AKAP12, AKR1B10, ALDH7A1, ALOX15, AMIGO2, AMOTL2, ANKRD1, AOX1, APLN, AQP1, AQP4, ARF3, ARL4A, ARL6IP1, ASPN, ATE1, ATF3, ATP1A1, BANK1, BASP1, BGN, BNIP3, C1QA, C1QC, C1R, C4orf33, CA4, CAPG, CAST, CCDC3, CCDC80, CCN1, CCN5, CCS, CD14, CD68, CDKN1A, CDKN1B, CHI3L1, CHIA, CHODL, CIRBP, CISD2, CKAP4, CLCF1, CLEC2L, CLIC2, CLK1, CNN1, CNOT4, COL1A1, CP, CPM, CPXM2, CSGALNACT1, CST7, CYBB, CYP1B1, CYP4B1, DBP, DDIT4, DEK, DES, DLGAP1, DLL4, DTX4, DUSP1, EDN1, EGFLAM, EIF3A, ELN, ENO1, ENPP2, EPRS1, ERP44, ERRFI1, F3, FBRSL1, FDPS, FETUB, FMO1, FNBP1, FRZB, GABRA1, GAPDH, GFRA2, GHDC, GK, GNA14, GREM2, GRIA3, GZMA, H2BC15, HBB, HLA-B, HPGD, HSPA9, IDI1, IFITM1, IGFBPL1, IL6ST, IRF3, ITIH4, KIF23, KITLG, KLRD1, KRT23, LAMC1, LCN2, LENG8, LGALS1, LIMS2, LMCD1, LOX, LRRN3, LTBP2, LUM, LYPD2, LYVE1, MAL2, MAML2, MAPRE1, MBNL2, MEX3B, MIF, MINK1, MMP23B, MMRN1, MRC1, MT1E, MT1H, MUSTN1, MYL9, NETO2, NME2, NNAT, NOS3, NQO1, NR1D1, NRARP, NUP210, OLR1, P2RY2, P4HA3, PCDH18, PCP4L1, PDE4B, PDLIM1, PDLIM3, PELI2, PFKL, PGM2L1, PHEX, PLAU, PLCB4, PLN, PLPP1, PLPP3, PMEPA1, PTGS2, PTMS, PTPN22, RAB14, RAB4A, RASGEF1A, RBM39, RBM5, RGS1, RGS7, RHOJ, RIN2, RSRP1, SDF2L1, SELENOW, SEMA3G, SEMA4F, SEMA6A, SERP2, SLC29A1, SLC39A8, SLC6A4, SLC6A6, SMAD6, SMARCA1, SMOC2, SPN, SPNS2, SSTR1, SUSD2, SV2B, SYNCRIP, TAGLN, TAP1, TDRD3, TFPI, TIA1, TIMP1, TIMP3, TLE1, TLN1, TM4SF1, TMEM26, TOX3, TPM2, TRPV2, TSPAN4, UBASH3B, USP18, USP29, VLDLR, XPNPEP2, ZEB2
Column: Table_1.XLSX-rat_SU_hypoxia-Table_S1-1_DEGs_in_a_rat_PAH_model_induced_by_SU5416_Hypoxia_GSE8078
Caption: mapping tool (UniProt Consortium, 2015). The lists of DEGs are shown in Supplementary Tables **S1-1**  Click here for additional data file

Genes (379): AARS2, ABCB1, ABCB4, ACP5, ACSS2, ADAM15, ADAMTS1, ADAMTS8, ADORA2B, ADRB1, AGR2, AGRP, AHR, AIF1, AKR1B10, ALAS2, ALOX12, ALOX5, ANGPTL4, ANKRD1, ANKRD13B, ANO9, APLN, APLNR, AQP1, ARRB2, ARRDC2, ART3, AS3MT, ASAP2, ASPA, ASS1, ATF3, ATF4, B2M, B4GALT1, BACE2, BMAL1, BMPR2, BOK, BPGM, BST1, BTG2, BTLA, C11orf96, C2, C2CD4A, C2CD4B, CACNA1S, CAPG, CAPN5, CAVIN3, CCDC80, CCDC85A, CCDC9B, CCL17, CCL21, CCL5, CCN1, CCNL1, CCR6, CD14, CD28, CD300LD, CD300LF, CD34, CD38, CD3D, CD3G, CD5, CD6, CD7, CD72, CD83, CD93, CDH13, CDH2, CDK5RAP1, CDKN1A, CDKN2A, CDR2, CDR2L, CDYL2, CEBPD, CFP, CH25H, CIBAR1, CIRBP, CLEC10A, CLEC1B, CLEC4D, CMTM3, CNKSR3, COL4A1, COX4I2, CPLX2, CPNE5, CSRNP1, CTNNBIP1, CTSA, CTSW, CXCL16, CXCL17, CXCR2, CYBRD1, CYP26B1, CYP2D6, CYP2E1, DBP, DDIT3, DDIT4, DECR2, DHH, DIPK2A, DNAJB1, DUSP1, DUSP2, DUSP8, DYSF, EBI3, ECSCR, EDNRB, EMB, EMCN, EMP1, ENDOD1, ENOX2, ERRFI1, ESM1, EXOC3L1, EXOSC9, F10, F7, FAM181B, FAM43A, FCGR2A, FCRLA, FES, FGD2, FGFR3, FIBIN, FKBP10, FOS, FOSB, FOSL2, FPR2, FST, FXYD5, FZD6, GADD45G, GALNT1, GBP5, GCHFR, GDF15, GDPD2, GJA4, GJB3, GLB1L2, GLIPR1, GLO1, GNA14, GNAO1, GNB4, GNPTG, GPC1, GPCPD1, GPNMB, GRAMD4, GZMA, H1-4, HARS1, HAS1, HBB, HCAR2, HLA-A, HLA-B, HLA-DQA1, HLA-F, HMGCS2, HMOX1, HSPA12B, HSPA8, HSPB1, HSPH1, HYAL1, IFIT1, IL3RA, IRF2BP2, IRS2, ITGA6, ITGB4, ITIH4, ITLN1, JAML, JUND, KCNJ13, KIF26B, KLF10, KLK8, KLRD1, L3MBTL3, LAMA5, LDB2, LEPR, LRG1, LSS, LTC4S, LTF, LY96, MAFF, MAGED2, MANBAL, MAP3K6, MARCO, MAST4, MKRN1, MLKL, MMRN2, MPZL1, MSLN, MTSS2, MXD1, MYH7, MYL3, MYRIP, N4BP3, NEURL2, NFE2, NFIL3, NFKBID, NHSL1, NIBAN1, NKG7, NLRP1, NOS3, NPPA, NPR3, NR1D2, NR4A1, NRAS, NRCAM, NRGN, NRXN2, NTRK2, P2RX7, PCBP3, PCDH1, PCDH17, PCSK5, PCSK6, PDE2A, PDP1, PDXDC1, PF4, PHLDA3, PIF1, PITPNC1, PKDCC, PKN3, PKNOX2, PLAC8, PLBD1, PLCB1, PLCB4, PLCD3, PLEC, PLLP, PLTP, PMVK, PPBP, PRAM1, PRELID2, PRSS12, PRSS23, PTGS1, RAB11FIP1, RAB32, RALGDS, RAMP3, RASGRP3, RASIP1, REEP1, RETNLB, RGS9, RHOU, RIPK3, RNF144A, RNF39, RPS6KA4, RRP15, RTL8B, RUFY4, S100A10, S100A4, S100A8, SCARB1, SCD, SCN3B, SEMA3C, SERPIND1, SERPINE1, SFRP2, SFXN3, SGSM1, SIK1, SKAP1, SLC16A3, SLC16A6, SLC16A9, SLC22A15, SLC25A24, SLC25A25, SLC2A3, SLC2A6, SLC6A9, SLC7A7, SMAD6, SNCG, SNN, SORBS1, SOX17, SOX4, SOX7, SPATA13, SPECC1, SPNS2, SPOCK2, SPON2, SPRY1, SRD5A1, ST8SIA4, STARD4, STMN2, SUMO2, TBXAS1, TCF12, TCF7, TCIM, THBD, THBS1, THRSP, TIE1, TIFA, TIPE1, TMEM100, TMEM44, TMEM67, TNFAIP2, TNNI2, TPPP, TRAPPC3, TREM2, TREML1, TRIM47, TSPAN4, TTC12, TUBB2A, TUBB2B, TUFT1, UACA, UBE2L6, UBE2S, UCP2, UCP3, UNC5B, UPP1, VEGFC, VILL, VWA3B, WDR62, WFDC1, WNT5A, WT1, WWTR1, XPNPEP2, ZBTB16, ZNF319, ZNF503, ZSWIM6
Column: Table_1.XLSX-mouse_Fra2TG-Table_S1-2_DEGs_in_a_mouse_PAH_model_induced_by_Fra-2_overexpression_GSE51222
Caption: mapping tool (UniProt Consortium, 2015). The lists of DEGs are shown in Supplementary Tables **S1-1**  Click here for additional data file

Paper: PMC4894905 (part 1 of 2)
